Paper: PMC10879407
Source: Rummagene, which extracts columns of genes from supplementary tables. Genes are given as human symbols even where the study used another organism, and not in the table's order.

Column: Data_Sheet_3.CSV--Locus_ID
Genes (68): ABHD17C AMBRA1 ANKDD1B ANKRD36C ASTN2 ATP2B1 ATRIP C1orf87 CACNA1A CAMTA1 CARF CFDP1 CNNM2 DLST EHMT2 FHL5 HMOX2 HOXB3 HPSE2 HTRA1 IFT43 INPP5A INPP5B IRAG1 ITGB5 KCNK5 KIF26B LRCH1 LRP1 MACF1 MEF2D MLXIPL MPPED2 MRC2 MRGPRE MYO3B NCOR2 NFIB NOL4L NSD1 PDZRN4 PHACTR1 PLA2G4A PLCE1 PRDM16 PTK2B RABGAP1L RBM20 REV3L RNF213 RUNX1 SERPINA1 SLC24A3 SMG6 SNX24 SUGCT SUGP1 TBC1D16 TGFBR3 THADA TJP2 TMEM51 TSPAN12 YAP1 ZBTB4 ZEB2 ZMYND8 ZNF462
